Paper: PMC6053381
Source: Rummagene, which extracts columns of genes from supplementary tables. Genes are given as human symbols even where the study used another organism, and not in the table's order.

Column: 41598_2018_Article_29199.nxml--Unnamed_6
Caption: values of E5 for PDGFRα and c-KIT was 0.40 and 0.51 μM, respectively (Table **2**)  Profiling compound E5 on kinase inhibitionFGFR1FGFR2B-rafRaf-1EGFRBLKLCK
Genes (5): ACKR2, MAB21L3, ENPP3, CD80, NDUFA2

Column: 41598_2018_Article_29199.nxml--Kinase_1
Caption: values of E5 for PDGFRα and c-KIT was 0.40 and 0.51 μM, respectively (Table **2**)  Profiling compound E5 on kinase inhibitionFGFR1FGFR2B-rafRaf-1EGFRBLKLCK
Genes (7): BLK, EGFR, FGFR2, RAF1, BRAF, LCK, FGFR1
